Paper: PMC7131892 (part 155 of 222)
Gene lists read by software from the paper's tables and supplementary files (Rummagene). Names were converted to human gene symbols, whatever the organism studied; row order is not kept.

Column: NIHMS1554664-supplement-Sup_DataSet_4.xlsx-GO_MS_AB-Unnamed_79
Genes (109): ACTR3, AGT, AHCYL1, ALDH1L1, ANKRA2, AP3M1, APOC1, ATP6V0A4, ATP6V0D1, BANF1, BCL2, BCR, BPHL, CALD1, CCDC88A, CCL7, CHEK2, CHMP4B, CHMP4C, CNOT12, CNR1, CREM, CYP1B1, DCLK3, DDX55, DMXL2, DNAH2, DRD3, DUSP22, DYNC1H1, EGFR, EIF5A2, EYA4, FANCC, FBXO4, FBXW7, FGD2, FGF9, FOLR3, FUT7, GAPDHS, GLI3, GNPAT, GRPEL2, GTF2F1, HAND1, HILPDA, HIP1R, HOXB5, IFT54, IMPACT, IQSEC1, ITPR2, KCTD17, KIF17, KLHL22, KPNA3, KRT19, LAMB3, LIF, LRP1, LRP4, LRPPRC, MAPK1, MED23, MPDZ, MYO5B, NALCN, NDUFB9, NEDD9, NIPBL, NOTCH2, NR3C1, NUCB1, OR5T1, PADI2, PDCD10, PELI2, PHACTR2, PHLDA2, PLEKHG5, PSPN, RANBP1, RARA, RBM23, RGS21, RNASEL, RNF24, ROBO2, RPAIN, RPP30, RSPO2, S100A8, SF1, SLC2A1, SLC36A1, SLC37A1, SMAD2, SNAI1, SOX4, SPRED1, SRC, SRSF1, SSB, TCAF2, TOR1B, TRIM44, VWF, ZBTB16

Column: NIHMS1554664-supplement-Sup_DataSet_4.xlsx-GO_MS_AB-Unnamed_80
Genes (107): ABAT, ADM, AP1S1, APOE, ARC, ARHGAP9, ARHGEF2, ARID1A, ASIC1, ASPN, ATM, BLOC1S6, BTBD10, CAMKV, CCL2, CDC16, CECR2, CUBN, DAB2IP, DACT1, DAGLA, DEPP1, DHX9, DOCK5, DYNC1H1, DYNLT1, EHD1, ENDOU, ERCC4, FAF2, FBXO5, FGF14, FIG4, FOXO3, FRS2, GATA4, GC, GFM2, GPD1L, GRK3, GSK3A, HELQ, HIF1A, HMGCR, HOXB3, IFT46, IGSF21, IL2RA, ILK, ING2, IRX3, KIF18B, KPNA3, KRT15, MACROH2A1, MAP3K5, MAPK3, MDM2, MUC16, MYH6, MYH8, MYLK3, NCAN, NPR1, NR2E1, NUP54, OAZ1, OR51E2, PAXIP1, PCDHB13, PDE1B, PGAP3, PLA2G3, PLEK, PPARG, PRKAG1, PRMT5, RAC1, RALGAPA2, RASGRP1, RMDN3, RPL23, RPS27A, SAP30L, SCN10A, SLC12A4, SLC1A2, SLC30A1, SRPK1, STAMBP, STXBP5L, SUB1, SYNDIG1, TCF15, TLR9, TMC2, TMEM67, TNFSF14, TPH2, TREH, TRIB3, USF3, USP4, VASP, WNT9B, XPC, ZPR1

Column: NIHMS1554664-supplement-Sup_DataSet_4.xlsx-GO_MS_AB-Unnamed_81
Genes (107): AKIP1, ALX1, AQP11, AQP2, ASS1, ATP1A1, BABAM2, BCL2L10, BIN1, BMPR1A, CAV1, CCDC69, CCL8, CCT2, CDK9, CEP85, CHMP6, CNOT2, CNTN5, CTR9, DERL1, DNAH10, DOCK2, DSN1, EEA1, EGLN1, EMC10, EPM2A, FAIM2, FNIP1, FOXO1, FZD3, G3BP2, HOXB1, HTR2A, HTR7, IGF2BP1, IL10, KCNJ2, KCNK3, KCNQ5, KCTD10, KIF21B, KIF24, KLF9, KRT9, LILRA4, LMTK2, MACROH2A1, MAPK13, MAPK14, MAX, MGAT4C, MMUT, MRPL16, MTDH, MYH10, MZB1, NDUFAF4, NET1, NHERF1, NUP58, NUP98, NUTF2, OR56A4, OSM, PDCD5, PLEKHG4, POLR1G, POLR2G, PPP2CA, PRKAA1, PRKCG, PTPN6, PTPRT, RAB29, RAP1B, RTN4, SDSL, SHMT2, SIRT1, SLC12A5, SLC6A12, SLC8A3, SLIT2, SMC4, SNW1, SPRED1, STBD1, SUMO1, SUN2, TAOK2, TBP, TCERG1, TIAM2, TMEM106B, TNFRSF11A, TOMM40, TSC1, USP14, UTRN, VASP, VRK1, WDR35, WNT1, YWHAB, ZFPM2

Column: NIHMS1554664-supplement-Sup_DataSet_4.xlsx-GO_MS_AB-Unnamed_82
Genes (108): ABCA2, ACIN1, ADM, ADRA2C, AQP1, BARHL1, BDKRB1, BRIP1, CALB1, CAMK4, CATSPERG, CCL1, CCT4, CDC20, CHMP2A, CHRNA1, CORO1A, CPAP, CTNNB1, CTNNBIP1, DGKZ, DHX38, DMP1, DNAH7, DNMT3A, ECT2, EEF2, ESRRB, EXT1, FAT4, FFAR2, FSHR, GSTO1, GTF2B, HDC, HRG, HSP90B1, IFNG, IQGAP2, IRS2, KCND3, KIF17, KIF6, KLF4, KRT20, LCP1, MACF1, MACROH2A1, MAP10, MAPT, MDFI, MINPP1, MRNIP, MYBPH, MYH2, MYO1C, NDFIP2, NOG, NOP2, NUDT21, NUP58, NUP93, PADI4, PAX9, PCDH15, PHB1, PHKG1, PIN1, PPP2R5D, PRKAG2, PRKDC, PRMT8, PTP4A1, RNF185, RPA2, RPS3, RPS6KA5, SCN3A, SEMA4F, SERPINF2, SESN2, SIX1, SLC10A2, SLC18A3, SLC26A5, SLC2A9, SLC38A1, SMAD7, SNX21, SPTBN2, SRC, SRF, SUSD2, SYVN1, TARDBP, TBL1XR1, TERF2IP, TFCP2L1, TGFB1, TLN1, TNP1, TRIM28, TTLL1, UBE2I, USF1, WBP2, XCL1, ZFYVE1

Column: NIHMS1554664-supplement-Sup_DataSet_4.xlsx-GO_MS_AB-Unnamed_83
Genes (107): AAK1, AASDHPPT, ADRA2A, ARHGAP26, ATF4, BCL2L1, BCL2L11, BNIP3L, BTBD8, CCAR2, CCDC181, CCR7, CD40, CDK5, CEMIP, CHMP1A, COL5A2, COL7A1, CREB1, CUBN, DNAJB5, DUSP22, DYNC2I2, EIF4A3, FLNC, FNTA, FRMD5, GCK, GCSH, GDF5, GFM1, GGT1, GOLPH3, GREM1, H3-3B, HAUS1, HAUS3, HCN4, HNRNPA1L2, HNRNPH1, IFNA21, IK, IPO8, JUP, KAT2B, KAZALD1, KCNA1, KIF13B, LEF1, LIN7B, MAPK10, MED27, MESD, MYH11, NAPA, NEFH, NKX3-1, NOG, NPR1, NPY2R, NUP107, PABPN1, PAK1, PCDH8, PCDHB11, PPARA, PPIB, PPP1R3C, PREX1, PRKCE, PSMC3, PTK2B, RAPGEF2, RARA, RNF125, SGK2, SGMS2, SHTN1, SIPA1L1, SLC5A10, SLC7A10, SLCO1B3, SMARCA5, SMCR8, SMYD1, ST6GALNAC3, SUB1, TDP2, THAP7, TICAM1, TIMM8B, TIRAP, TLR4, TNFRSF6B, TRIOBP, TRPV5, TSC2, TTL, UBE2B, VAC14, VAMP1, VCAM1, VMA22, VPS39, XCL2, ZNF639, ZNF703

Column: NIHMS1554664-supplement-Sup_DataSet_4.xlsx-GO_MS_AB-Unnamed_84
Genes (103): ABHD17C, ABRAXAS1, ACTR3, ADAMTS5, ADCY7, AJUBA, AKT1, AP2A1, ARHGAP18, ATF2, ATP6V1G1, BCL10, BCL2A1, BCL9L, BMAL1, CLPX, CNN3, DCTN1, DHX38, DMPK, DNMT3A, DYNC2H1, EDNRA, EGR2, ELOVL7, ENTPD5, ERLIN1, FBXL15, FER, FOLR1, GGA2, GOT1, GRM5, HARS2, HAS2, HSBP1, IFT43, IL18, ING2, INO80C, ITSN2, KCNH6, KIF4B, KIF7, LRP5, MAPK14, MBD2, MMAA, MORF4L1, MUC1, MYBPC3, MYH9, MYOD1, N4BP1, NDFIP1, NOD2, NR3C1, NTSR1, PCDH17, PCDHGA1, PDE4D, PDE5A, PHB1, PIERCE1, PIK3R2, PLA2G3, PNN, PPARG, PPP2CA, PRKAR2A, PRKCG, PRKN, PSD4, PTEN, RAB5C, RAPGEF2, RNF121, RPS27A, SBDS, SERINC1, SHCBP1, SLC17A7, SLC24A2, SLC30A4, SLC34A1, SLF1, SLF2, STK4, STOX1, SUMO1, TACSTD2, TARBP2, TFAP2A, THRB, TLN2, TRAPPC6B, TRPS1, TTC28, UBR4, UTF1, WDR81, ZFP36L2, ZNF593

Column: NIHMS1554664-supplement-Sup_DataSet_4.xlsx-GO_MS_AB-Unnamed_85
Genes (105): ABI1, ACTN4, ALDH5A1, ATAD2B, ATP2A2, ATP5PD, ATP6V0E2, AVIL, AVP, BCL11B, BCL2, BRSK1, CAMSAP2, CAT, CBR1, CCNB1, CISH, CNNM4, CRIPT, CSNK2A1, CSTF1, DYNC1H1, DYNLL2, DYNLT1, E2F8, EIF4A3, ENPP1, EPHA4, F10, FIBP, FRMD3, FZR1, GJA1, GRHL1, HAUS5, ID3, IDE, IFI16, IGF2R, IRS2, JAZF1, KAT2B, KIF18A, LGALS9, MADD, MCM5, MMD, MRPL1, MYBL2, MYC, MYO1B, NPRL2, NR3C1, NTRK1, NUPR1, OR13F1, OXSR1, PATZ1, PCDHA9, PFKFB4, PIAS3, POFUT2, POLR2D, POLR3G, POU4F2, PPARD, PPIF, PPP1CC, PPP1R7, PSMD7, PTK2B, PTPN22, PTPRO, RAB11A, RAB23, RAB3A, RABAC1, RAD17, RBPJL, RHOT2, RIPK1, RNF180, SCG5, SCLY, SIN3A, SIX1, SKP1, SLC34A2, SLC51B, SLC6A11, SLC6A3, SNCA, SNX27, SP2, SPRED1, SUFU, THBS1, TPM1, TRPA1, UBC, UBR5, UPK2, VANGL2, VPS37B, WT1

Column: NIHMS1554664-supplement-Sup_DataSet_4.xlsx-GO_MS_AB-Unnamed_86
Genes (105): ABCA3, ACOT13, ADGRE2, ALDH9A1, ANKRD1, AP1G2, APC, AQP4, AQP5, ATF6, BCR, BIRC6, BOK, BUB3, CBLB, CBR3, CCDC50, CD81, CHAF1A, CHD1, CHMP1B, CLU, CNNM4, COMMD1, CRB3, CTSH, DBN1, DCSTAMP, DDC, DHX35, DMC1, DNAH10, DNAI1, DROSHA, ENAH, FBXO31, FER, FIP1L1, GABBR2, GCM2, GRM7, GSK3A, GTPBP4, HDAC2, HDAC3, HELLS, INPP5B, ITPKB, KRT2, LAMTOR3, LIMS1, MORC1, MRPL13, MTOR, MYH4, MYLK2, MYO5C, MYOG, MYOM3, NCOR2, NIPAL2, NPPA, OXT, PARK7, PBX1, PCDHA8, PCDHB8, PDGFB, PHF13, PHF21A, PIKFYVE, PLA2G4C, PLD2, PMAIP1, PML, POFUT2, POLR2D, POLR2L, PRCP, PRKCB, PTGFR, PTPRS, RAE1, RPL26, RUNDC3A, SDR16C5, SEC31A, SGIP1, SLC26A8, SLC41A1, SLC67A1, SOX15, TBCCD1, TGFB1, THY1, TIMM10, TMBIM6, TMCO6, TOPBP1, TRAF2, TRIM21, UBXN2A, VILL, VPS72, WNT9B

Column: NIHMS1554664-supplement-Sup_DataSet_4.xlsx-GO_MS_AB-Unnamed_87
Genes (103): ACE, ADAM8, ADCY5, AHSP, AJUBA, ALPL, AMT, AP5Z1, ATG13, ATP1B1, CD14, CD244, CD36, CEBPB, CELF4, CHCHD1, CHTF8, CISH, CREB1, CRIPT, DACT3, DCAF1, DHX9, DKK1, ECT2, EHD4, EIF4E, EPC1, ERCC6, ESPL1, FAM20C, FGD5, FGF3, FIP1L1, FUT4, GCGR, GNL3, GRIK5, HACD1, HLCS, HTR2A, INHBA, IRF1, JPH1, KCNE3, KIF13B, KPNB1, LAMA5, LCP1, LEP, LSM11, LTBR, MANBA, MARVELD2, MVB12A, MYO15B, NOL3, NOP53, NRBP1, P3H1, PCDHA7, PCDHB10, PER2, PI4KB, PIN1, PLK1, PPM1G, PTCH1, PTK2B, RAC2, RIDA, RIOK3, RNF168, SBF1, SCNN1D, SFPQ, SIPA1, SKP1, SLC11A2, SLC16A10, SLC38A2, SNX6, SPATA2, STK39, STUB1, SYNGR4, TADA3, TARS1, TBCCD1, THBS1, THG1L, TMBIM6, TNPO2, TTC21B, TUBB1, TUBB8B, UBC, UCHL5, UNC13C, USP1, USP6, VRK1, ZFP42

Column: NIHMS1554664-supplement-Sup_DataSet_4.xlsx-GO_MS_AB-Unnamed_88
Genes (101): ADORA2A, ALK, AP5B1, APOC1, ARHGEF28, ATP2B2, ATP6V0E2, BCAN, BFAR, BIRC6, BRIP1, BUB1B, CASQ1, CCDC47, CD34, CHMP6, CHN1, CHRNA1, CNN1, COL4A1, CORO1A, CYP1B1, DAPK3, DBNL, DCTN1, DNAH8, DNAJC6, EIF4E, ERCC3, ERRFI1, GNRH1, GRB2, HAX1, HDAC3, HDGF, HSPA8, HSPBP1, HYPK, IFITM3, ITGB2, ITPR2, KAT2A, KCNE3, KIF18A, KLF7, LHX8, MAD2L2, MAN2A2, MDFIC, MRPL52, MTOR, NIPBL, NLN, NPEPPS, NPPC, NUDCD2, NUP155, OCA2, PCDHA5, PCDHB14, PDXK, PLEKHG4, POLR2C, PPP1R3G, PRKCA, RAB3A, RAD9A, RAE1, RAMP2, RARS1, RRP1B, SCN4B, SERPINC1, SGPL1, SLC27A6, SLC30A3, SLC39A14, SLC9C2, SLCO1B1, SOX9, SPEF1, SPTBN2, SRD5A1, STK24, STX1A, SUB1, TAF1B, TAF4, TFPT, TIAM1, TNPO2, TPD52L1, TRPV4, TSPAN1, TTLL1, TWIST1, UPF2, USP44, WASF2, WT1, ZC3H7A

Column: NIHMS1554664-supplement-Sup_DataSet_4.xlsx-GO_MS_AB-Unnamed_89
Genes (98): ADORA1, AGT, ALMS1, ARHGEF12, ARHGEF38, ATF4, ATF7IP, ATP1A1, BARHL1, BCL6, BHMT, BRMS1, BTC, C9, CACNA1D, CALM2, CASP3, CDC20, CDC25B, CDK5RAP2, CHMP4A, CNOT11, CREB3L4, DBH, DDIT4, DDX5, DES, DOLPP1, DYNLT2B, ERMN, ESRP2, FBLIM1, FBLN5, FCN3, FLAD1, GATA5, GATA6, GFPT1, GLI3, GLS, GPR35, GRIK5, HAPLN2, HHEX, HNRNPA2B1, HPN, HSPA6, IGF2BP1, IVL, KCNA1, KCNE1, KIF25, KIF3B, KLF12, KLHL32, LRIT3, MALT1, MAPK13, MAPK14, MAPK3, MCRIP1, MED30, MINK1, MRPL57, MSX1, MT4, NCKAP1L, NPHP4, NR5A2, NT5C1A, PARK7, PCDHA4, PCDHB12, PFKFB2, PIK3R2, PPP1R3E, PTPN22, RAPGEF6, RCVRN, RELA, RHOV, RNF152, RPS27A, RPS6KA1, RPS6KA4, SFTPD, SKIL, SLC15A3, SLC37A2, STX12, TUSC3, UBE2W, UNC13A, VAPB, WNT7B, XRN1, YY1, ZEB1

Column: NIHMS1554664-supplement-Sup_DataSet_4.xlsx-GO_MS_AB-Unnamed_90
Genes (97): ABCA2, ABCG4, ACTC1, AGO2, AKR1C3, ALOX5AP, ARHGAP12, ARHGEF25, BIN1, C1QTNF4, CACNG8, CCNB1IP1, CDK5R1, CDKN1A, CHMP1B, CHMP2A, CNOT1, COL1A1, CYP3A4, DMRT1, DONSON, DPYS, DPYSL3, DUOXA1, DUSP22, FASLG, FAT4, GJC1, GLI3, HAUS3, HSD11B2, IFT46, INSM1, ITGB4, KCNN4, KIF25, KIF3B, KLF4, KPNA1, LEO1, MAD2L2, MAP2K1, MAPRE1, MOGAT1, MRPL11, MXI1, NEK2, NFKB1, NKX1-1, NLRP3, NOG, NUBP1, NUP205, OAZ2, OSTC, OVOL2, PARP2, PCDHA2, PDGFA, PDIA6, PDZRN3, PHKB, PITX2, PLPPR5, POLR1G, PPP1R8, PPP2CB, RAB3GAP1, RANBP2, RANBP6, RNF40, SCGB1A1, SCN1A, SCNN1A, SLC11A2, SLMAP, SNCA, SPIDR, STIM1, STX1A, SWAP70, TBL1XR1, TEKT3, TMPRSS3, TNIP1, TOMM20, TP53, TRIM28, TRIM63, TRPM4, TUBB6, TXNDC9, UBQLN1, UCN, UVSSA, VPS18, YY1AP1

Column: NIHMS1554664-supplement-Sup_DataSet_4.xlsx-GO_MS_AB-Unnamed_91
Genes (94): ADGRB2, AP1S1, APOA1, APOE, AREG, ARPC5L, BBC3, BRMS1, BSCL2, BTG2, CALR, CAMK2D, CAMSAP1, CARMIL2, CASP3, CCL19, CDC50A, CDK1, CHL1, CHMP4B, CISD2, CLEC3B, CRBN, CREB1, CTCFL, CTNNB1, CTRC, CYP11B2, DNAJB2, DYNLT1, ECT2, EEF2K, EIF6, ESRP1, GADD45A, GHR, GHRHR, GLYAT, GOT2, GPLD1, GTF2B, GUCY1A1, HAND2, HES5, HIP1R, HMOX2, HSPA6, KCNE1, KCNH1, LYVE1, MAP7D1, MAPRE1, MRPL48, MTA1, MUC5AC, MYH2, NSL1, NTRK1, NUMA1, NUP205, NUP54, PAK1, PATJ, PCDHA1, PCK1, PDCL3, PLAGL2, PLPPR4, PMAIP1, PPARG, PPARGC1A, REC8, S100A9, SEC13, SEC61B, SGTA, SLC25A12, SLC30A4, SLC8A1, SLC9A5, SLC9B1, SMCR8, SPTAN1, SPTBN4, SQSTM1, TBX1, TP53, TSC1, TUBAL3, UBXN4, VASP, WRN, YWHAE, ZMIZ2

Column: NIHMS1554664-supplement-Sup_DataSet_4.xlsx-GO_MS_AB-Unnamed_92
Genes (96): ADGRG1, ADIPOQ, AKT1, ALG11, ANKRD13C, ARHGAP42, ATP5IF1, BCKDK, BCL2, CBLB, CCN2, CCR7, CDC20, CDC50A, CDCA7L, CEMIP, CENPF, CEP76, CHRNB2, CREB1, DARS1, DDX19B, DLL1, DNAJB8, DNM1, ECT2, EGLN1, ELOVL6, EML2, EPO, F2RL1, FGF1, FOSB, FZR1, GABRB2, GFI1, GHSR, GSTO1, HNMT, HNRNPL, HSPD1, IKBIP, IL18, INS, IRF3, ITSN2, LANCL2, LEF1, MED10, MKKS, NAE1, NAGK, NDRG3, NIPSNAP2, NKX2-5, NOTCH1, NUDT1, NUSAP1, OR56A1, PDPN, PPP3CA, PPP6C, PRIMPOL, PRKD1, RBPJ, RELA, RGS2, ROCK2, RPLP2, RPS6KA4, S100A12, SACK1D, SC5D, SHH, SIRT3, SIRT5, SLC1A4, SLC22A7, SLC29A1, SLC38A9, SLC9B2, SOCS2, SUFU, SUPT6H, SWSAP1, SYNM, TENM3, TGFB1, TLN1, TRAF6, TRIM24, USP44, VAV3, ZBTB16, ZDHHC2, ZFP36L1

Column: NIHMS1554664-supplement-Sup_DataSet_4.xlsx-GO_MS_AB-Unnamed_93
Genes (96): ACTG2, APBA1, ARL6IP1, ARNT, AZU1, BAHD1, BBS12, CALCA, CAMK4, CASC3, CASQ2, CCR7, CEP192, CLRN1, COL1A2, CPT1A, CSTA, CTNNA3, DDAH1, DENND1C, DSG1, DYNLL2, E2F5, ECD, EN2, F2R, FARSB, FGF3, GBP2, GLRA1, GLUL, GNMT, GPER1, GRIN2D, HCN1, HIC1, HMGA2, HTRA2, IGF2BP1, KIF11, KTN1, LAPTM4B, LNPEP, MAPKAPK3, MTHFD2L, MYH8, MYO1D, MYO7A, NEK2, NOP53, NOTUM, NR4A3, OR5T1, PCDHA13, PCNT, PDE4D, PIKFYVE, POU3F3, PPP1R3C, PPT1, PRICKLE1, RAD21L1, RBBP8, RGS4, RHBDD1, RNF25, SAA2, SCN2B, SGK3, SIGMAR1, SIX1, SLC30A4, SLC35D1, SLCO2B1, SLITRK3, SNRNP70, SOD1, STAG1, STAT3, SYT4, TANK, TBC1D2B, TCFL5, TLR6, TMEM176B, TP53INP1, TUBA8, TUBGCP3, TUFM, U2AF1, UBE2B, UBE2D3, VIL1, XPO5, XRRA1, YOD1

Column: NIHMS1554664-supplement-Sup_DataSet_4.xlsx-GO_MS_AB-Unnamed_94
Genes (93): ACADL, ACTG1, ACTR2, AKAP9, AKT1, ALDOA, AMOTL2, APC, APOA5, ARPC2, ATP13A1, ATP5F1B, BCL11B, BMAL1, CAV3, CCL20, CCT4, CDK9, CENPF, CHTOP, DDX54, DEK, DLGAP5, DOCK2, DUSP1, E2F1, EIF2AK3, ERCC2, ESRRB, FBXL2, FBXW7, FGF9, FOXA2, GADD45GIP1, GSK3A, GTF2F2, KATNAL1, KIF20B, KLF2, KPNB1, LAT, LDB2, LGR4, LRRTM2, MAPK15, MAPK8IP1, MIGA2, MORF4L1, MYH10, NCOA2, NDRG1, NOL6, NOS3, NPM1, NRIP1, NUP58, OXSR1, PCDHGC3, PEMT, PKD2, PLA2G4A, PRG3, PRKCI, RAB17, RAD51B, RIPK2, RPS27A, RRM1, SBDS, SCN5A, SERPINF1, SH3GL2, SLC25A32, SLCO5A1, SMG7, SPIN1, SRPRB, STAB2, TAOK1, TBC1D16, TCP1, TNFAIP3, TNFRSF11B, TRAF6, TRIM23, TRPA1, U2AF1, UBE2B, UCN, UTS2R, WNK2, WRN, ZFP36L2

Column: NIHMS1554664-supplement-Sup_DataSet_4.xlsx-GO_MS_AB-Unnamed_95
Genes (94): AASDH, AGT, AGTR1, AIM2, APOA4, ARHGAP42, ARHGEF28, ATF4, BCAS3, BCL2L1, BHLHE41, CACNA1C, CALB1, CASP7, CAV1, CDC42EP1, CENPT, CHD1, CHRNB3, CLU, CNOT1, CPSF4, CRYAB, CYP27B1, CYP4F2, DERL1, DNAJC27, DPAGT1, DUSP4, DVL1, FAT4, FLRT3, FMN1, FOLR2, GLS, GNAI1, GNAT1, GRK2, HECW2, HMGB1, IKBKB, IRAG2, ITGB1BP1, KIF24, KPNA2, KRT6B, LDAH, LIG4, LIMD1, MACF1, MAPT, MCM3AP, MED6, MERTK, MRNIP, MTHFS, MYH11, MYPN, NIPBL, NPRL2, NR1D1, NUP88, OR56A4, OSR2, PARD6A, PCDHGC5, PIK3C2B, PIK3CG, PML, PSTK, PTGDS, PTPN13, RGS2, RHOH, RHOT1, RNF175, RPL5, RUVBL2, SCN10A, SCN3B, SEMA4F, SF3A2, SLC28A2, SNX16, SPHK1, SUMO1, TAF12, TAF1D, UBC, VPS4B, VSTM2L, WARS2, WFDC2, ZC3H12A

Column: NIHMS1554664-supplement-Sup_DataSet_4.xlsx-GO_MS_AB-Unnamed_96
Genes (93): ADGRV1, AKT1, AMN, ANKRD27, ANO9, APBB2, APOC3, AQP3, ARHGEF38, ATP2A1, ATP6V1A, AVPR1A, AXIN1, BAIAP2L2, BMP4, CAMK1, CAV1, CCL11, CCNA2, CCNH, CENPE, CHTOP, CUEDC2, CYP4F12, DHCR7, DNAJB13, DUSP1, DYNC2I1, EHD1, FLRT1, FNDC3A, FOXD1, GAD2, GART, GCG, HOMER1, IL6, IPPK, IRF5, ITPRID2, JPH1, KCNC4, KMO, KRAS, KRT5, LAMC1, LEO1, LIN7C, LRRK2, METTL3, MLH3, MYF5, NETO1, NOVA2, NR2C1, NSUN4, OTUD4, PARD6A, PARK7, PCDHGC4, PFDN5, PIK3R1, PIK3R4, PKD2, PPP3CC, PRDM15, PRKN, QTRT2, RAB1A, RECK, RHNO1, RPL5, SBF2, SEC61B, SLC5A6, SLC6A4, SMAD2, SMO, SNCA, STK3, SULF2, SUPT7L, TCIM, THY1, TLR3, TNKS, TOPBP1, TRDN, TRIM11, TRNAU1AP, TUBGCP6, U2AF1L4, YWHAE

Column: NIHMS1554664-supplement-Sup_DataSet_4.xlsx-GO_MS_AB-Unnamed_97
Genes (93): ACSL1, AJUBA, ARHGEF25, BCR, CALR, CASC3, CASP3, CATSPER2, CCP110, CDCA5, CDKN2C, CDO1, CHL1, CLIP3, CPSF4, CTH, CYB5A, DAPK1, DARS2, DYNC1H1, DYRK2, EGF, EGFR, EPHX2, ETS1, FAM111A, FKBP1B, GLI1, GPD1L, GRHPR, HDAC2, HOXA3, HOXB7, HOXD3, HTR3B, IFNG, IGFBP1, INPPL1, IRS2, ITGB2, KATNAL1, KCNMB1, KRT16, LARP1, MAP4K1, MFAP4, MIP, MRPL14, MVK, MYO1B, NFE2, NKX2-1, NUBP1, OPRD1, PCDHA10, PLCL2, POLR1B, POLR2I, PRDX3, PRICKLE1, RAC1, RAD9A, RASGRP1, RCE1, RGS4, RYR1, SERPINF2, SHROOM3, SIX1, SLC30A3, SLC30A8, SLC39A14, SLCO1C1, SLF2, SOCS2, SP1, SPHK1, SPRED2, SRSF10, SRSF2, STK25, SUPT6H, SYNGR2, TEC, TERT, TIMM29, TRIM24, TWIST1, UBE2R2, UPK1B, VPS4B, ZHX2, ZNF22

Column: NIHMS1554664-supplement-Sup_DataSet_4.xlsx-GO_MS_AB-Unnamed_98
Genes (91): AANAT, AGAP5, AGO3, ALDH7A1, ANK3, ATP2A1, BATF3, BLM, BTRC, CACTIN, CCP110, CDK4, CDK5R1, CHMP4C, CLN3, CPSF6, CRABP1, CRIPTO, CRYZ, CYP27B1, CYP4A11, DMPK, DUSP1, DUSP4, DVL1, DYSF, ENPP2, ERCC2, EVA1A, FN1, GATA2, GCHFR, GIPC1, GJA1, GRIN2B, HMG20A, HOXD10, HTRA1, IDUA, IPO13, ITIH5, KAT5, KCTD21, KIF18A, KRT14, MGP, MIER1, MMP3, MRPS11, MX1, MXI1, MYO1G, MYO5C, NGF, NOTCH1, NXF1, PAXIP1, PCDHA12, PCLAF, PIN1, PLA2G2D, PLIN3, POP5, PPP1R8, PRKCB, PTGDR, PTX3, RAB11A, RAB5C, RERE, RNF43, RPAP2, SCNN1G, SERPINH1, SLAMF1, SLC38A4, SNX9, SRC, TAF1L, TLN1, TMEM33, TNFSF15, TOM1L1, TPM1, TRDN, TSC1, TSNAXIP1, TSPAN13, U2AF1L4, XXYLT1, ZEB1

Column: NIHMS1554664-supplement-Sup_DataSet_4.xlsx-GO_MS_AB-Unnamed_99
Genes (90): ACTL7A, ADGRG3, AGAP2, ANKRD1, ARPC1B, ARPP19, ARRDC4, ASF1A, ASPH, BBC3, BCL2L11, BDKRB2, CACNA2D1, CDK5RAP2, CDKN2AIP, CYP2E1, DDX25, DLG5, DMPK, DNAH10, ERLIN1, FOXO1, GBP1, GCK, GPSM2, HNRNPUL1, HORMAD1, HYOU1, ILK, KIF1C, LCT, LRRC4, MAGOH, MAP2K2, MAPK14, MAPK8IP1, MRPL41, MXD4, MYOD1, MYOM3, NCOR2, NENF, NET1, NKX3-1, NMU, NOG, NT5C3A, NUP43, OCA2, OIP5, OR13F1, P2RX1, PCDHGA12, PEX14, PEX6, PI3, PIGG, POLR1G, POLR3A, PPIA, PRKAR1B, PSAP, PTK2B, RAB11A, RAD21, SLC19A2, SLC24A4, SLC3A2, SNF8, SPRED2, SRSF2, STK11, TAF5L, TERF2IP, THBS1, TMC1, TMEM59, TNFRSF14, TP53I13, TTBK2, TUBB2B, ULK1, VDR, VKORC1, VPS36, WDR72, WDR91, YARS2, ZC3H12A, ZNF45

Column: NIHMS1554664-supplement-Sup_DataSet_4.xlsx-GO_MS_AB-Unnamed_100
Genes (91): A2M, ABCD3, ABL2, ACVRL1, AGRN, ANKH, ANXA11, ARG1, ASF1B, ATP6V0A4, BCL9L, C6orf89, CACNA1D, CBFA2T3, CD1D, CD2BP2, CD320, CDKN1A, CEP152, CHRM1, CLCN3, CRY2, CSPP1, CTNNB1, CXCL12, DDB1, DDX59, DNAAF11, DOLK, DYNC1LI1, ELAPOR1, FAIM2, FANCI, FBXW4, FGF23, GABRA2, GJB2, GMFG, GREM1, HAPLN3, HASPIN, HDAC2, HSPD1, HTATIP2, HYOU1, IFNG, KIF1C, KLF2, KLK8, KPNB1, LAX1, LIG4, MAP1LC3C, MAPK14, MED20, MED4, MRPS16, MYO1C, MYO1G, MYO7A, NCOA3, NOD2, NRL, NUP35, NXF1, PAPPA2, PCDHGB6, PFKFB2, PID1, PLN, PRPF31, PTP4A3, RAB23, RARA, RNF180, RRP1B, SCN11A, SERP2, SESTD1, SLC12A6, SLC4A5, SLPI, SPG7, STIM1, SUPT7L, TEX14, TGFB1, THBS1, VAX1, VRK3, ZFYVE19

Column: NIHMS1554664-supplement-Sup_DataSet_4.xlsx-GO_MS_AB-Unnamed_101
Genes (89): ADAR, ADRB2, ANKLE2, ANKRD11, ANTXR1, APOE, ARG1, ATP1A3, ATP5MC3, ATR, AURKC, BCL2L11, BMP5, BRD7, BUD31, CALM1, CAMK1D, CAV1, CCT8L2, CD1C, CDH23, CDKN1A, CLDN4, CLIP1, CPSF3, DDAH1, ENPP6, ERCC2, ERCC6, FBXL15, FOXD3, FOXO1, GABRB3, GNB3, GPNMB, GPSM2, GRID2, INTS2, IQGAP1, ITPKA, IWS1, KIF1A, LAMTOR2, LMBRD1, MAGOH, MAS1, MIER1, MRPL1, MRPL54, NCAPH, NKX2-1, NLRP7, NOD2, NR5A1, NT5C, OSTN, P2RX3, PCDHGA5, PHIP, PIK3R1, PKD2, POPDC1, PPARG, RABEP2, RBM14, RNF207, RP1, RPL5, RPS2, SCARA3, SCNN1B, SEPTIN7, SLC13A5, SORBS3, SOX4, SPTAN1, SPTBN5, SSBP4, SSRP1, ST8SIA2, STXBP3, SVIP, TCP1, TPM3, TRERF1, WFDC3, ZFP36, ZFP91, ZPR1

Column: NIHMS1554664-supplement-Sup_DataSet_4.xlsx-GO_MS_AB-Unnamed_102
Genes (89): ADCY3, AGPAT5, AKR1C3, ARHGDIA, ARRB2, ATL2, ATP6V1E2, AURKC, BMP5, BMPR1B, CBX3, CDCA5, CDKN2C, CHEK2, CRY2, CTRB1, CXXC1, DAGLB, DGCR8, DLGAP5, DYRK1B, DZIP3, ENPP1, ESPNL, FOXO1, GATA4, GATA5, GPLD1, GRIN2D, GRM1, HIKESHI, HIP1R, IFI16, IL10, KLK4, LITAF, MAP1S, MARVELD3, MBOAT4, MED20, MICU1, MPV17L, MRPL30, NAA50, NANOS2, NAV2, NRXN2, NUP35, NUP88, NUP98, OTUB1, PBK, PCDHGA7, PKNOX1, PLEKHG5, PLK1, PRKAA1, PTAFR, PTK2B, RBM28, RCL1, RHEBL1, RIC8A, RPL23, RRAGC, RUNX2, RYR3, SERPINB6, SESN2, SLC16A3, SLC16A7, SLC20A2, SLC2A1, SMG5, SNX3, SNX8, SPMAP2, SRGN, STC1, STMN2, SWI5, THOC7, TLN1, TUBA3C, UBC, UBE2S, UNC13A, UVRAG, ZNF415

Column: NIHMS1554664-supplement-Sup_DataSet_4.xlsx-GO_MS_AB-Unnamed_103
Genes (89): ADAM8, ADRA1A, AIRE, AKR1A1, BMP2, CAMSAP1, CCDC47, CD2AP, CDC50A, CDKN1A, CFL1, CLK2, CLTA, CNTNAP4, COPS8, CRABP2, CSE1L, CTNNB1, CTRB2, DDB1, ECE1, ERN1, FBP2, FEM1A, FEN1, FPGT-TNNI3K, GPLD1, HAMP, HAT1, IDE, IFT56, ITPR2, IWS1, KEL, KIF18A, KIF3A, KLF4, LANCL2, LEF1, LGALS9, LILRB2, LSM5, MAGOHB, MKI67, MLX, MTERF3, MYH15, MYO1A, NAP1L4, NECTIN1, NFATC1, NKX2-2, NOS3, NPR1, NR1H2, NUMA1, NUMBL, PCDHGA6, PCSK9, PDPK1, PEX7, PIWIL2, PKN1, PLRG1, PPP3CA, PRKD1, PRKD2, PTX3, RAB12, RGS9, RTEL1, SGPP1, SLBP, SLC17A5, SLC6A3, SNX18, SOX9, SPAG1, STXBP1, TATDN2, TCEA1, THRB, TMEM106B, TNNI1, TRAPPC9, TRMT1L, XDH, XPNPEP3, ZIC1

Column: NIHMS1554664-supplement-Sup_DataSet_4.xlsx-GO_MS_AB-Unnamed_104
Genes (87): ABCE1, AJUBA, AKT1, ALDH7A1, ARHGEF10, ARRB1, ATM, ATP13A1, ATP6V0B, ATP7B, AXIN2, BCAS3, BTD, C1QL1, CALCA, CD3G, CDK10, CDKN1A, CHD1L, CHUK, CRADD, CREB3L1, CX3CR1, CXCL8, DDAH1, DPM3, DRD5, DUSP16, ECT2, EIF5A2, ELAVL2, FLI1, FSCN3, FZR1, G6PC1, GALNTL5, GRB2, GTF3C4, GUCA1B, HES5, IAPP, IL12A, ING1, KCNE2, KCNH5, LOXHD1, LRRC59, MAD2L1BP, MALT1, MAP1B, MAST1, MREG, NCLN, NR1D1, NR1H2, NR5A1, P2RX1, PCDHGA8, PDS5A, PEMT, PET100, PGAM5, PI4K2A, PIK3C2G, PINK1, PLN, POLR3GL, PPP2R2B, PREX1, PTPRB, RAPH1, RPL23, S100A8, SCN9A, SECISBP2, SKOR2, SLC25A2, SLC47A1, SPARC, SULF2, SYTL2, TAGLN3, TNFAIP1, TNFSF11, TRAPPC6B, TUBGCP2, ZC3H12A

Column: NIHMS1554664-supplement-Sup_DataSet_4.xlsx-GO_MS_AB-Unnamed_105
Genes (87): ABCG2, ACTC1, ACVR1C, ANGPT1, AP3B1, APAF1, ARFIP2, ATP6V1E2, BARX1, BCL10, C3, CALR, CALR3, CCL2, CDK1, CDKN1A, CHCHD1, CHMP4C, CLIP1, COL4A3, CPNE1, CXCR5, DAG1, DLL1, DRD3, ELOC, ELOF1, EXTL1, FOXF2, GSK3A, HK1, HK2, HMGCS1, HOXA10, ID1, IFNG, IQGAP1, IRF3, KCNRG, LGALS9, LORICRIN, LRRC4B, MAPK8IP1, MRPL21, MYO10, NAA60, NCBP2, NT5C3A, NUP153, NUP85, P2RY1, PCDHGA10, PIK3CG, PLCB1, POLH, POLR1B, PSD3, PTPN12, RIT2, SBK1, SELENOS, SETX, SLC20A1, SLC23A1, SLC25A32, SLU7, SMAD5, SORL1, SOSTDC1, SYT10, TBCD, TGFB1, THBD, THNSL2, THOC7, TMEM97, TNFSF11, TRPV1, TSPAN1, TTPA, TUBB4A, TYRP1, UBB, UBE2D3, UNC79, USP42, VAV1

Column: NIHMS1554664-supplement-Sup_DataSet_4.xlsx-GO_MS_AB-Unnamed_106
Genes (83): ABCA2, ADRA1B, ARNT, AURKC, BMP4, CALM3, CAV1, CCL8, CD34, CDC37, CDK6, CLU, CPEB3, CYP4F11, DLG4, DNAJC27, EML2, ENOSF1, ESRRA, EXT1, FABP2, FABP3, FMN2, GALNTL5, GRHL1, GTF2F1, HAS2, HCRTR1, HEATR3, HMGCR, HNRNPU, HTR1B, IQGAP2, KIF3A, KIF5B, KPTN, KRT6A, LDB1, LIN7A, LRFN2, LRRK2, MAP3K12, MBL2, MRM2, MRPL42, MYH8, MYO1F, NCK1, NOL6, NUP107, PCDHGA11, PIN1, PINK1, PIP5K1A, PLCG1, PTPRM, RAD17, RGS7, RPA1, SDCBP, SENP2, SIN3B, SLC22A6, SLC4A10, SMAD3, STK39, STYXL1, TAF8, TGFBR2, TLR9, TMEM33, TNFSF14, TRIAP1, TRIM28, TRPM2, TRPM6, TSPYL5, UBB, WFS1, WNT5A, ZBTB7B, ZNF354A, ZWINT

Column: NIHMS1554664-supplement-Sup_DataSet_4.xlsx-GO_MS_AB-Unnamed_107
Genes (84): ABHD17B, ACVR2B, ADAP2, ADORA2B, AEN, ARPC4, BACH1, BCL2, CABP1, CACNG1, CCN1, CCSAP, CDK4, CDK6, CHRNB2, CPSF6, CSPG4, CST8, CX3CR1, CXCR4, DDX54, DNMT1, EGFR, EPCAM, EPHB2, FBXW7, FGF1, FGG, FSD1, GIPC1, GLRA3, HIP1, HNRNPU, HOXA3, HTRA2, IAPP, IL1B, IP6K1, IRAG2, JCHAIN, KCNA1, KIF25, MAP1B, MEAK7, MED1, MTOR, MTPAP, MYH10, MYL3, MYOD1, NPTN, ODAPH, PC, PCDHGB2, PER2, PIK3CG, PKIA, PLA2G1B, PLPPR3, PPP1R15B, PRKCE, PSMC3, PTX3, PYDC2, RAB13, RAX, RGS16, SELENOT, SLBP, SLC22A14, SLC26A5, SOX9, SPOPL, SPPL2C, SPRED2, SUCNR1, SULT1E1, TESK1, TOMM40L, TSC1, TUBGCP3, UNC13C, YAP1, ZNF358

Column: NIHMS1554664-supplement-Sup_DataSet_4.xlsx-GO_MS_AB-Unnamed_108
Genes (84): ACVR1, ALK, AMFR, ANAPC15, AQP1, ATAD2, BUB3, CAMK1, CASC3, CAT, CCDC78, CHD7, CHMP3, CLIP3, CPSF2, DDX39A, DEAF1, E2F8, ETS1, FAM89B, FBP2, FCHO2, FCRL3, FGB, FGG, FLT3, FSHR, GSTM2, GTF2B, HAPLN1, HK2, INPP5K, INSIG1, KAT2B, KCNH1, KLF4, LBH, LZTS2, MRPL38, MTUS2, MYO18B, NETO2, NUP85, PCDHGB4, PDPK1, PEX10, PINK1, PLRG1, PPIB, PRKAG2, PSMF1, RAB11FIP2, RAD51B, RASA3, RHNO1, RPL23, SBDS, SEPTIN7, SETX, SLC19A1, SLC25A23, SLC26A1, SLC2A9, SLC36A1, SLF1, SLU7, SMO, SRSF9, STK39, STX2, TAGLN, TFR2, THBS1, THRA, TNIP1, TRAF6, TUBB3, VAMP8, WDPCP, XCL2, XRCC3, YWHAE, ZC3H12A, ZNF304

Column: NIHMS1554664-supplement-Sup_DataSet_4.xlsx-GO_MS_AB-Unnamed_109
Genes (83): ACTR3B, AJUBA, ALKBH7, ARRB2, ATP1B2, ATP6V0D1, BCR, BECN1, BIRC2, BLOC1S1, CABP1, CCL11, CCL21, CDKN2A, CHEK2, CHRNA9, CLN3, CNTFR, COPS9, COQ3, CPSF2, CREB3L1, CRIPTO, CSTL1, CUBN, CXCL12, DDI2, DHX40, DLGAP5, EHF, EXOSC9, F2RL1, FAM111A, FAM20C, FBXO43, FGA, FGF8, FOXA2, G6PC1, GLIPR2, HBB, HTATIP2, IKZF3, IKZF4, KCNJ3, KCNN3, LBX1, LIMK1, LIN28A, LRP4, MALT1, MAPK14, MED1, MRPL53, MTOR, MUS81, MYH8, MYOF, NPHP1, NR1D1, PAM, PCCA, PCDHGB7, PFKFB4, PLA2G12A, PLEKHA1, POLR2L, PPP2R1A, RAB3GAP1, RAB5B, RPN2, RPS15, RPSA, SCRIB, SEMA6C, SLC10A4, SLC25A44, SLC9C1, STC1, TOMM40L, TRH, UTRN, WFS1

Column: NIHMS1554664-supplement-Sup_DataSet_4.xlsx-GO_MS_AB-Unnamed_110
Genes (80): ABCD4, ACSL3, ADGRB3, AGO2, ANXA7, ASCC1, ATP6V0D1, BMP10, BUB1B, C3, CACNA1A, CDC40, CDH23, CEBPB, CEP135, CHAF1B, COMMD1, CST11, CTNNA3, DDB1, DDX5, DIO2, DKK1, DLGAP5, DYNC1LI2, EDN3, FGB, FLRT3, FZD4, GGH, GLRA1, HACD4, HSF1, HSPA2, ILKAP, IMP3, INSR, IRGM, KASH5, KCNB1, KCNJ2, KIF5C, MET, MYD88, MYH10, NEURL1, NRL, P2RX3, PARD6B, PARK7, PCDHGB1, PEX19, PKP4, PLEKHG4, PPARG, PPP1R3D, PSRC1, QRSL1, RAB13, RAB35, RELA, RIT1, RPL23, RPS3, SCAP, SCN5A, SHMT1, SLC10A6, SMARCA4, SMC3, SRSF3, STK17A, TACR1, TESK1, TIPE2, TLR9, TTN, UBE2J2, UBE4A, VEZF1

Column: NIHMS1554664-supplement-Sup_DataSet_4.xlsx-GO_MS_AB-Unnamed_111
Genes (79): ACTN4, ADRA1D, AIRE, ANGPTL3, ANXA3, ATR, BACH2, CDC25C, CDC40, CTDSP2, DCUN1D2, DDX27, DOK4, DVL1, DYNC2I1, EPHA7, FDX1, FFAR2, FITM2, FLRT1, FLRT3, FZD5, GIT1, GLIS2, GLRX, GOT2, HIP1R, IGFBP5, INO80, INPP5K, ITPKB, KCNS1, KCTD10, KLF4, LEF1, LGALS9, LMOD3, LUC7L3, LYST, MAPK8, MICU1, MRPL23, MTHFR, MTMR4, MYO1E, MYO1G, NF2, NMD3, PAH, PANX1, PCDHGA3, PEX13, PHLDB2, PMP2, POMC, RAB17, RAD51C, RAD51D, RELA, RHOU, RRP8, RRS1, S100B, S1PR2, SHC1, SLC17A5, SLC25A46, SLC2A12, SOD1, SPIRE1, SYK, SYNJ1, TAF4, TBC1D9B, TBX1, TMEM109, TPT1, TSPEAR, TULP1

Column: NIHMS1554664-supplement-Sup_DataSet_4.xlsx-GO_MS_AB-Unnamed_112
Genes (76): AARS2, ACSL6, ADCY3, AGFG1, AGXT, AKT1, ARPC5, ASCL1, ATP1A1, AUNIP, BMP4, BMPR1A, CALCA, CCSER2, CDH9, CHRNB2, CKAP5, CNTN4, CSF1, CXCL8, CYP2R1, DDB2, DDX19A, DMRT1, DPYS, EFTUD2, ERCC4, FBXO4, FBXW5, FCRL1, GCG, GJA10, GNMT, GOSR2, GPAA1, HSPE1, IMPA1, KIF12, KNSTRN, LMNA, MRNIP, MRPS17, MTDH, MYH15, MYO18B, NOP10, NUP35, PCDHA3, PELI3, PIK3C2G, PRDX5, PTPRA, PTPRM, RAB23, RAN, RIMS3, SCN4B, SEPTIN4, SFXN3, SHMT2, SHTN1, SIPA1L1, SIX1, SLC10A2, SLC12A9, SLC18A2, SLC67A1, TAF4, THRA, TLR6, TPRN, TRIM21, TRIM28, USP5, WDR11, ZFP36

Column: NIHMS1554664-supplement-Sup_DataSet_4.xlsx-GO_MS_AB-Unnamed_113
Genes (78): ABCC11, ABCC4, ACADL, ACTR2, ADCY6, ADORA1, ADORA2A, ANO6, ARPC2, ASIC1, BCCIP, BCL2, BMP2, BOC, CAMK2D, CAPRIN1, CASP3, CCDC47, CCR7, CD34, CDC42SE1, CHCHD4, CLYBL, DDX25, DLX1, ELOVL2, ERCC5, FABP1, FBXO9, FHL2, FLOT2, FLRT1, FOXF2, GJC3, GLUD1, GRM6, HOOK1, HSPA9, IL6ST, IQGAP1, JAG2, KDM4D, KIF13A, LPIN3, LRP5, MED20, MRPL20, MYBBP1A, NPM1, NR1H2, NUP214, NUP98, PARD3, PARVB, PCDHGA9, POLR1D, RECQL5, REL, RPS6KB1, RRS1, SFN, SGO1, SHANK1, SLC26A7, SLC6A4, SMAD3, SUPT6H, SYVN1, TCF12, TCN2, TRAF6, TRIM28, TRIP12, TRPV5, TUBGCP6, UPF3A, VAMP8, VDAC2

Column: NIHMS1554664-supplement-Sup_DataSet_4.xlsx-GO_MS_AB-Unnamed_114
Genes (79): ANGPT1, APC, ATAD5, ATP1B2, CARF, CCL7, CCR7, CCZ1, CX3CR1, DDX6, DOCK10, EPS8L2, EVL, EXTL2, F2RL3, FAF2, FHIT, FRG1, H2AC25, HNF1A, ID2, IFNB1, IGFBP5, IL1B, INO80, ITGB1BP1, KCNIP3, KIF25, KRT14, LEP, MAP2K6, MAP3K10, MAU2, MOAP1, MRPL33, MSX1, MTHFR, MYO10, MYO7A, NEURL1, NEUROD1, NTRK1, P4HA3, PARP11, PCDHGB3, PIN1, POT1, PPP1R1A, PPP1R3D, PTPRJ, PZP, RAB5C, RARA, RBP4, RPP40, SCN10A, SETD2, SHH, SLC11A2, SLC52A2, SLC5A12, SLC9A4, SLIT2, SNCA, SPHK1, SPTA1, SREBF2, TAMALIN, TERT, TLE3, TLR6, TMCO6, TNKS, UCN, UNC119, WBP2, ZBED3, ZC3H12A, ZCCHC14

Column: NIHMS1554664-supplement-Sup_DataSet_4.xlsx-GO_MS_AB-Unnamed_115
Genes (78): AGFG1, AKAP9, AKR1C2, AOAH, AQP3, ARF4, ATF3, ATP6V1B1, CCDC62, CCL8, CEP350, CEP85, CLPP, CLTA, CNOT1, CYP27B1, CYP2R1, DBNL, DCUN1D3, DHX15, DPP4, EIF5AL1, GLI1, H3-3B, HPCA, HRK, IFT172, IQGAP2, KCNA5, KNSTRN, KRAS, LEF1, LIF, LRRTM1, MAPK10, MMD, MSTN, NCAPG, NF2, NPPA, NR0B2, NUP107, NUP155, OSBPL1A, OTOF, OTOS, PASK, PCDHGA4, PIDD1, PLA2G5, PPIH, PRIMA1, PRKRIP1, PRMT1, PYGO2, RANBP3L, RASA1, RRP7A, RUVBL2, SGMS1, SH3RF2, SHC3, SHROOM1, SKP1, SLC22A8, SLC9A9, SMC3, SPATA19, SYK, TAOK2, TBC1D8, TGFA, TPTE2, UBE2N, WFIKKN1, XPOT, ZC3H12A, ZFHX3

Column: NIHMS1554664-supplement-Sup_DataSet_4.xlsx-GO_MS_AB-Unnamed_116
Genes (77): ADORA2A, APOE, BCL6, BST2, CAV3, CCL1, CCND1, CD36, CDC16, CDK7, CHMP2A, CSNK1A1, CYB5A, CYP4F2, DYNC2LI1, EEF1G, EGFR, ETV6, GABRB2, GABRG1, GAPDH, GATA6, GRPEL2, HACD2, HNRNPD, IL10, ISG20, LAMTOR3, LRP1, LRRC4, MAD2L1, MEF2D, MICALL2, MPP7, MYH8, MYO1G, NSMCE3, ODC1, P2RY2, PARP11, PARVA, PAXIP1, PGAM2, PIWIL1, PLCB1, POM121, PPARA, PPARG, PPARGC1A, PRMT7, PSMC3IP, RAD51B, SETD2, SHMT1, SIPA1, SLC17A8, SLC22A9, SLC37A4, SMO, STAT3, STT3B, STYXL1, TANC1, TDO2, TRAF2, TRIM37, TRPV4, TSC1, TSHR, TXNRD1, UBE2N, VASP, VAX1, XPO5, XRCC2, ZC3H12A, ZCCHC2

Column: NIHMS1554664-supplement-Sup_DataSet_4.xlsx-GO_MS_AB-Unnamed_117
Genes (77): ACRBP, ADORA1, ANAPC15, APOE, BLM, BMP4, BMP8B, CACNB2, CAMK2G, CD27, CDK5RAP2, CDK8, CDKN2D, CFL1, CFL2, CRB3, CRBN, CTNND1, CYP4F12, DAB2IP, DCUN1D3, DDX31, DLG5, DYDC2, ERBIN, FAM20A, FOXC2, GRB7, GTF2H1, HRC, HSPA4L, HTR1A, IMPA1, ITGAM, ITPKA, KPNA1, KPNB1, LATS1, LCP1, MAP1S, MAP9, MAPK11, MFF, NPIPA1, NPM1, PLEK, PLOD2, PRMT1, RAB1A, RARA, RNF111, RPAIN, SAA4, SACM1L, SDAD1, SHH, SLC30A3, SLC36A1, SLC8A1, SLC9D1, SP6, SPINK2, STAR, STOX1, TAX1BP3, TCF12, TH, TNFRSF19, TOP1, TP53, TSC1, UBE2D3, UBE2E2, VDR, VHL, WDR82, ZPR1
